Paper: PMC6049855
Gene lists read by software from the paper's tables and supplementary files (Rummagene). Names were converted to human gene symbols, whatever the organism studied; row order is not kept.

Column: oncotarget-09-29789.nxml--Unnamed_2
Caption: The Manhattan plot of the case-control association analyses is shown in Figure 1, and **2**  Twenty nonsynonymous variants which showed significant associationGeneGSTP1CYP2C18NAT2SLC22A6CYP4F2SLC15A1SLC28A1CYP2D6UGT1A8ABCC4UGT1A6CYP4B1CYP2C9SLC16A7UGT1A7SLC22A2
Genes (16): CYP4B1 SLC22A2 SLC15A1 UGT1A6 SLC22A6 GSTP1 UGT1A7 CYP2C18 CYP2D6 SLC16A7 CYP2C9 NAT2 CYP4F2 UGT1A8 ABCC4 SLC28A1
